Paper: PMC5052530
Source: Rummagene, which extracts columns of genes from supplementary tables. Genes are given as human symbols even where the study used another organism, and not in the table's order.

Column: srep34791.nxml--Gene
Caption: other genes known to play a role in matrix maturation, osteogenesis and cytoskeletal organization (**Table 3**)  Genes that were up-regulated 2.0-2.4 fold for at least one experimental condition/time pointCTBMPR2BMP7BGLAPBMPR1ACACNA1HCREB1CREBBPECM1FGF1FN1LAMA1LRFN5FOXO1FRZBFZD1GJA1HAS1OTX2PAK1PTK2RAC1RHOAROCK1SYNE1SUN1TGFB1TLN1TUBB3TWIST1WNT3
Genes (30): LAMA1 FGF1 FZD1 TUBB3 CREBBP CREB1 HAS1 CACNA1H TGFB1 RAC1 ECM1 BMP7 TLN1 PAK1 FRZB BGLAP LRFN5 BMPR1A OTX2 FOXO1 PTK2 SUN1 WNT3 RHOA GJA1 TWIST1 ROCK1 BMPR2 FN1 SYNE1
